Gene lists read by software from the paper's tables and supplementary files (Rummagene). Names were converted to human gene symbols, whatever the organism studied; row order is not kept.

Genes (17): LHCGR GAPDH PGR PRLR TBP TUBB3 CYP17A1 CYP11A1 HSD17B1 FSHR ESR1 AR ACTB ESR2 CYP19A1 STAR PPIA
Column: main.nxml-Table_1-Symbol

Paper: PMC11647615
